Gene lists read by software from the paper's tables and supplementary files (Rummagene). Names were converted to human gene symbols, whatever the organism studied; row order is not kept.

Genes (15): DYNC2H1, IFT140, FLNB, HUWE1, WDR19, MYH3, NEK1, NSD1, DYNC2I2, KIF7, SBDS, FBN2, FGFR2, USP9X, MESP2
Column: 41598_2023_Article_27641.nxml--Identified_gene
Caption: molecularly diagnosed and 6/24 (25%) had a strong candidate gene identified. A total of **3**  Disease categories and genes identifiedDYNC2H111 (strong candidate)2HUWE1FBN23 (1/3 strong candidate)SBDSMESP2

Genes (10): IFT140, FLNB, KIF7, WDR19, DYNC2I2, MYH3, FGFR2, NEK1, NSD1, USP9X
Column: 41598_2023_Article_27641.nxml--Disease_category

Genes (5): DYNC2H1, MESP2, HUWE1, FBN2, SBDS
Column: 41598_2023_Article_27641.nxml--Causal_gene

Genes (14): MYH3, NSD1, NEK1, FGFR2, FBN2, DYNC2H1, MESP2, USP9X, SBDS, HUWE1, IFT140, WDR19, DYNC2I2, FLNB
Column: 41598_2023_27641_MOESM2_ESM.xlsx-Sheet1-Unnamed_6; 41598_2023_27641_MOESM5_ESM.xlsx-Sheet1-Unnamed_1
Caption: Patients were recruited from both the outpatient and inpatient settings. Age at enrollment was 0–**1**  Supplementary Table 1

Paper: PMC9849333
